Gene lists read by software from the paper's tables and supplementary files (Rummagene). Names were converted to human gene symbols, whatever the organism studied; row order is not kept.

Genes (7): FOXR2 SLC7A11 TMEM97 HMGA2 DNMT1 KIF14 HLA-G
Column: fimmu-15-1464327.nxml-Table_1-Upstream_Targets

Paper: PMC11599204
